Paper: PMC12821835
Source: Rummagene, which extracts columns of genes from supplementary tables. Genes are given as human symbols even where the study used another organism, and not in the table's order.

Column: 12964_2025_2588_MOESM2_ESM.xlsx-S2-Unnamed_1
Genes (748): AANAT, AASS, ABCA1, ABCA13, ABCA4, ABCC8, ABHD3, ABI3BP, ACTA1, ACTC1, ADAMTS18, ADAMTS6, ADAMTS7, ADAR, ADCY1, ADCYAP1, AGT, AIPL1, AKAP17A, ALX4, AMOT, ANKRD66, ANLN, ANXA3, APC2, APOE, APOL6, APOOL, AQP1, AQP3, ARHGAP12, ARL17B, ARMC3, ARMCX4, ART3, ASMT, ASRGL1, ATAD5, AUH, AZIN2, B2M, BARX2, BATF2, BAZ2B, BCCIP, BCO1, BEST4, BHLHE22, BMP4, BNIP2, BRINP2, BSN, BST2, BTN2A1, BTN3A2, BTN3A3, C11orf65, C11orf97, C14orf180, C1orf21, CA2, CA4, CA8, CA9, CACNA2D4, CAMK2N2, CAMKMT, CAP2, CAPSL, CARMIL1, CARTPT, CAVIN1, CAVIN3, CBX7, CCDC121, CCDC125, CCDC138, CCDC150, CCDC18, CCDC190, CCDC66, CCDC80, CCL2, CCNK, CD164L2, CD226, CD302, CD34, CD44, CD9, CDC14A, CDH12, CDH13, CDH3, CDH7, CDHR1, CDK1, CEBPD, CEBPZ, CELSR2, CELSR3, CENPC, CEP135, CEP162, CEP350, CEP95, CEPT1, CFAP107, CFAP126, CFAP52, CFAP74, CFAP96, CFH, CHLSN, CHMP4C, CHPF, CIB1, CIMAP3, CIMIP1, CIMIP2B, CKAP2, CLDN1, CLDN19, CLDN3, CLDN4, CLEC2A, CLIC6, CMBL, CMPK2, CMTR1, CNIH1, CNP, CNTNAP2, CNTNAP5, CNTRL, COL12A1, COL15A1, COL6A2, COL8A2, COL9A3, COLEC12, COMMD8, COXFA4L2, CPLX4, CPNE5, CPNE6, CPVL, CRACR2B, CRBN, CREB5, CRX, CRYAB, CRYGD, CST3, CTBP2, CTC1, CTDSPL2, CTH, CTSH, CUL3, CWC22, CYB5R4, CYP1B1, CYP27A1, CYSTM1, DACH1, DAW1, DCHS1, DCUN1D4, DDX18, DDX60, DDX60L, DENND4B, DEPDC1, DEPP1, DHX58, DLK1, DMKN, DNAH7, DNAI2, DNAI3, DNAJA1, DNAJB11, DNAJC1, DNAJC8, DOCK8, DPYS, DRC1, DSG2, DSP, DTX3L, DYNLT4, DYNLT5, DZIP1, EFEMP1, EGFLAM, EGFR, EGR3, EIF2AK2, EIF2B4, EIF5B, ELP4, ENPP2, EOGT, EPAS1, EPB41L2, EPB41L4B, EPCIP, EPHB6, EPHX2, EPSTI1, ERAP2, ERICH2, ESCO1, ESF1, ETAA1, ETS2, ETV6, EXTL3, FAM204A, FAM216B, FAM76B, FANK1, FBN1, FBXO27, FEZF2, FGFR1OP2, FGR, FHIP1A, FHIT, FLNC, FMR1, FNBP4, FOLR1, FRAS1, FREM2, FRMPD2, FUBP1, GABRG3, GABRR3, GAD1, GADD45B, GALNT10, GALNT13, GALNT18, GALNT3, GAS2L3, GASK1A, GASK1B, GBE1, GLCCI1, GLIPR1, GMNC, GNGT2, GNRH1, GPAM, GPATCH1, GPC6, GPNMB, GPR156, GPRC5C, GRIN3A, GRM6, GRP, GSG1, GTF3C3, GUCY1B1, GULP1, H2BC15, HACL1, HELZ2, HEPACAM, HERC5, HERC6, HES4, HIF3A, HKDC1, HLA-A, HLA-B, HLA-C, HLA-E, HLA-F, HNRNPU, HOATZ, HPF1, HPGD, HS6ST3, HSBP1L1, HSD17B2, HSPA12A, HTR2C, HUNK, HUS1, ICAM1, ID4, IFI16, IFI27, IFI35, IFI44, IFI44L, IFI6, IFIH1, IFIT1, IFIT2, IFIT3, IFIT5, IFITM3, IFT57, IFT81, IGF2BP2, IKBIP, IMPG2, INHBA, INTS6L, IQCB1, IQCH, IRF2, IRF7, IRF9, ISG15, ISM2, ITFG2, ITGA5, ITGB5, ITIH5, ITPR1, ITPR2, JPH1, JPH3, KANK1, KCNA5, KCNH2, KCNIP1, KCNIP4, KCNJ13, KCNK2, KCNMA1, KDR, KIAA1217, KIAA1549L, KIAA1586, KIF14, KIF18A, KIF20B, KIF3C, KRABD2, KREMEN1, KRI1, KRT8, L1TD1, L3MBTL4, LAMA3, LAMA5, LAMB1, LAMP5, LAP3, LARGE2, LAYN, LCNL1, LCORL, LGALS1, LGALS3BP, LGI1, LGR4, LGR5, LHX4, LHX9, LIN52, LINGO2, LIX1, LLGL2, LMTK3, LMX1A, LRATD1, LRFN5, LRP1B, LRP2, LRP8, LRRC2, LSR, LUC7L3, LY6E, LYZL4, MAGI1, MANEA, MAP3K1, MAP3K4, MAP7, MARVELD2, MAST2, MAT2B, METAP2, METTL14, METTL16, MGAT5B, MMP24, MNS1, MOCOS, MORC4, MORN5, MPHOSPH9, MRLN, MROH1, MS4A8, MT-CO1, MT-ND1, MTCL2, MX1, MYLIP, MYO5B, N4BP3, NAA16, NBN, NCAM2, NCAPG, NEDD1, NEDD4, NEIL3, NEK11, NEK2, NEK5, NFATC1, NFATC2, NFE2L3, NFIL3, NHS, NID2, NLRC5, NME9, NMI, NOC3L, NOS3, NPAS3, NRN1, NUF2, NVL, NWD2, NXPH1, OAF, OAS1, OAS3, OASL, OBSL1, ODAD1, OGFR, OLFM1, OTX1, OTX2, P2RX4, P2RY1, P4HA1, PABPC1L, PARD3B, PARM1, PARP12, PARP14, PARP9, PARPBP, PATL2, PBX4, PCDH11Y, PCDHB15, PCDHB3, PCDHB4, PCDHB9, PCP4L1, PDE11A, PDE1C, PDE6H, PERP, PFDN1, PFDN4, PGAP6, PHF11, PHF14, PHF24, PIBF1, PIF1, PIK3CG, PIP5K1B, PKN2, PLA2G3, PLAAT3, PLAC9, PLAG1, PLCXD2, PLEC, PLK1, PLSCR1, PLTP, PLVAP, PML, PNN, PNPLA6, PNPT1, POLE2, POLE3, POLQ, PON2, POU2AF1, PPIA, PPIC, PPP1R3G, PPP1R9B, PRKCB, PRKCQ, PRKD1, PRKRIP1, PRLR, PROKR2, PRPF3, PRPF39, PRPF40A, PRPH, PSMB8, PSMB9, PSME2, PSRC1, PTCD3, PTH1R, PTPRG, PTPRH, PTPRR, PUS7, PYGM, QARS1, RAB11FIP1, RAD18, RALYL, RAP1GAP, RASGEF1C, RASGRF2, RBAK-RBAKDN, RBM41, RBMS1, RBMS3, RCVRN, RD3, RELB, RERG, REST, RFX4, RGN, RHBDL1, RHOH, RIGI, RIMBP2, RIMOC1, RIMS4, RORA, RPE65, RPF1, RPP25L, RPS16, RPS27L, RPS5, RPSA, RRAD, RRS1, RSAD2, RSL1D1, RSPH1, RSPH14, RTF2, RTKN, RUSC2, RXRG, RYR3, SAMD11, SAMD4A, SAMD9, SAMD9L, SAMHD1, SAXO6, SCAF11, SCAF8, SCIN, SCT, SEC62, SELENOM, SEMA3F, SEMA6C, SENP2, SERPINF1, SEZ6L, SFRP5, SGMS1, SGMS2, SH3RF1, SH3RF3, SHFL, SHISA5, SHISA9, SHOX2, SHROOM3, SIAE, SIT1, SLC13A4, SLC16A3, SLC16A6, SLC1A7, SLC22A8, SLC24A4, SLC24A5, SLC27A6, SLC28A3, SLC2A4RG, SLC35F5, SLC39A12, SLC4A10, SLC5A7, SLC7A11, SLITRK2, SLTM, SMIM5, SNAI3, SNTB1, SNX4, SOD3, SP100, SP110, SPAG1, SPAG17, SPARCL1, SPATA18, SPDL1, SPEF1, SPOCK2, SPRN, SRBD1, SRRM1, STAMBPL1, STAT1, STEAP3, STING1, STK3, STRIP2, STXBP5L, SULT1A1, SV2B, SYT6, TAFA4, TAGLN2, TAP1, TAPBP, TCERG1L, TCF7, TCIM, TENT5C, TFAP4, TGFA, TH, THUMPD2, TLCD1, TLL1, TM6SF1, TMC5, TMCC2, TMEM132B, TMEM132C, TMEM176A, TMEM200A, TMEM200B, TMEM229B, TMEM47, TMEM72, TMTC1, TNNC1, TNPO2, TNRC6A, TOGARAM2, TOX2, TP73, TPD52L1, TPH1, TPPP3, TPR, TPT1, TRIB1, TRIM14, TRIM21, TRIM22, TRIM25, TRMT11, TRMT13, TROAP, TRPC5, TRPV4, TSLIG3B, TTC39B, TTF2, TTLL10, TTR, TUBA4A, TULP1, TUT4, UBA1, UBE2C, UBE2L6, UFL1, UFSP2, UGGT2, UNC13A, UNC5D, UNC93B1, UPF2, UPP1, USP18, USP49, VAX2, VMO1, VPS36, VPS4B, VWA5B1, WDR4, WDR43, WDR45B, WFIKKN2, WHAMM, WIF1, WNT11, XAF1, XKR7, XRCC2, YARS1, YTHDC1, ZBTB34, ZC3H7A, ZC3HAV1, ZCCHC10, ZCCHC14, ZEB1, ZFP36, ZFR, ZGRF1, ZIC4, ZNF107, ZNF160, ZNF326, ZNF487, ZNF594, ZNF620, ZNF649, ZNF804A, ZNF852, ZNF865, ZPBP, ZSWIM8

Column: 12964_2025_2588_MOESM2_ESM.xlsx-S3-Supplementary_Table_3_PPEE_and_log2-fold_change_of_interferon_alpha_IFNα_-responsive_genes_in_uninfected_WT_ZIKV-_or_DN-2-infected_hCOs
Genes (56): ADAR, B2M, BATF2, C1S, CASP1, CASP8, CD47, CD74, CMTR1, CNP, CSF1, DDX60, DHX58, EIF2AK2, ELF1, GBP2, HELZ2, HERC6, HLA-C, IFI44, IL15, IL4R, IL7, IRF1, IRF2, IRF9, LAMP3, LPAR6, MOV10, MVB12A, NCOA7, NMI, NUB1, OGFR, PARP12, PARP14, PROCR, PSMA3, PSMB8, PSME1, RIPK2, RNF31, SLC25A28, STAT2, TDRD7, TENT5A, TMEM140, TRAFD1, TRIM14, TRIM21, TRIM25, TRIM26, TRIM5, TXNIP, UBA7, WARS1

Column: 12964_2025_2588_MOESM2_ESM.xlsx-S3-Unnamed_8
Genes (10): B2M, DDX60, DHX58, EIF2AK2, HERC6, HLA-C, IFI44, IRF2, IRF9, TRIM21

Column: 12964_2025_2588_MOESM2_ESM.xlsx-S4-Supplementary_Table_4_Expression_level_of_interferon_beta_IFNβ_-responsive_genes_in_uninfected_WT_ZIKV-_and_DN-2-infected_hCOs
Genes (41): APOBEC3A, ATF5, CBR1, CCL2, COXFA4L3, CTSC, DYNLT1, FGL2, FPR3, GBP1, HERC5, HLA-E, IFI6, IFIT1, IL4I1, LGMN, LILRB4, MT2A, MX2, NINJ1, NT5C3A, NUPR1, OAS3, PML, RAB8A, RABAC1, RIGI, RTCB, SAT1, SERPING1, SNX10, SOD2, SSB, STAT1, TNFAIP6, TNFSF10, TNFSF13B, TRIM22, TXN, VAMP5, XAF1

Column: 12964_2025_2588_MOESM2_ESM.xlsx-S4-Unnamed_8
Genes (10): CCL2, HLA-E, IFI6, IFIT1, IL4I1, OAS3, RIGI, STAT1, TRIM22, XAF1

Column: 12964_2025_2588_MOESM2_ESM.xlsx-S13-Supplementary_Table_13_Differentially_expressed_genes_in_aRGs_of_DN-2_infected_hCOs_as_compared_to_WT_ZIKV
Genes (102): ATF4, BEX1, CCL2, CDKN1A, CHAC1, CIMAP3, CLIC6, CMBL, CMPK2, COL11A1, CYP27A1, DDX3Y, DDX60, DDX60L, DHX58, DTX3L, EEF1A1, EIF2AK2, EIF3H, EIF3I, EIF4B, ENKUR, EPHA2, EXOC1, GADD45G, H4C3, HELZ2, HERC5, HTRA1, IFI27, IFI44, IFI44L, IFI6, IFIH1, IFIT1, IFIT2, IFIT3, IFIT5, IFITM3, IRF7, ISG15, KLF10, KXD1, LAP3, LGALS3BP, LY6E, MT-ND4L, MX1, NBEAL1, NFKB2, NRP1, NUDT21, OAS1, OAS2, OAS3, PARP10, PARP12, PARP14, PARP9, PHF11, PLK2, PLSCR1, PNISR, PRDX4, PSMB8, PSMB9, RIGI, RPL10A, RPL12, RPL24, RPL39, RPL4, RPL41, RPL7A, RPS15A, RPS3A, RSAD2, SAMD9, SAMHD1, SCD, SFXN5, SGO2, SHISA5, SLC25A6, SNRPA, SOD3, SP100, SP110, SRRM1, SRSF5, STAT1, TAP1, TRIM14, TRIM25, UBC, UFL1, USP18, VCAM1, WDR3, ZC3HAV1, ZEB2, ZMAT3
